Gene lists read by software from the paper's tables and supplementary files (Rummagene). Names were converted to human gene symbols, whatever the organism studied; row order is not kept.

Genes (63): ABL1, AKR1C3, AKT1, APP, AR, AURKA, BCL2L1, CASP3, CASP8, CDK1, CDK2, EGFR, EPHB2, ERBB2, ESR1, F2, FGF2, FYN, GRK2, GSK3B, HDAC1, HRAS, HSP90AA1, HSP90AB1, HSPA5, IGF1R, IL1B, IL2, INSR, ITGA2B, ITGB3, JAK2, KDR, LCK, MAPK1, MAPK14, MAPK3, MAPT, MDM2, MET, MMP9, MTOR, NOS2, NR3C1, NTRK1, PDPK1, PIK3CA, PIK3R1, PLG, PLK1, PRKACA, PRKCA, PRKCD, PTK2, PTPN1, PTPN11, RAF1, RPS6KB1, SRC, SYK, TERT, TNF, VEGFA
Column: mmc1.docx-3-Gene

Paper: PMC11732544
